Paper: PMC2720389
Source: Rummagene, which extracts columns of genes from supplementary tables. Genes are given as human symbols even where the study used another organism, and not in the table's order.

Column: 1471-2148-9-156.nxml--Unnamed_0
Caption: in concert. Average dN/dS values, calculated using pairs of orthologues, are shown in Table **2**  Comparison of dN/dS values of divergently and concertedly evolving regionsGene PairBMP8ABMP8BDDX19ADDX19BTUBG1TUBG2
Genes (6): BMP8A BMP8B DDX19A DDX19B TUBG1 TUBG2
